Paper: PMC9214242
Source: Rummagene, which extracts columns of genes from supplementary tables. Genes are given as human symbols even where the study used another organism, and not in the table's order.

Column: Table2.XLSX-Sheet1-gene
Caption: Click here for additional data file
Genes (230): A2ML1, ACE2, ADAMDEC1, ADCY1, ADGRG6, ADRB1, AFF3, AGR2, AGR3, AGTR1, AICDA, AMPH, ANXA9, AREG, ARL14, ART3, ATP6V1C2, BANK1, BCL11A, BCL2A1, BEX1, BRINP2, BTLA, C8orf48, CA3, CA9, CALML5, CAPN8, CASP14, CCDC170, CCDC196, CCL18, CCL7, CD19, CD1B, CD38, CD96, CDKL2, CFHR4, CGA, CHIT1, CLCA2, CLEC4D, CLSTN2, CMYA5, CPA4, CPA6, CPB1, CPLX1, CR2, CWH43, CXCL1, CXCL10, CXCL11, CXCL13, CXCL14, CXCL9, CXorf65, CYP2B6, CYP4F11, DACH1, DCX, DKK1, DMKN, DMRTC2, DNAH11, DNAH5, DNAJC12, DNALI1, DOC2A, EGFL6, EPYC, ERBB4, ESR1, FAAH, FABP7, FAM3B, FCRL1, FCRL2, FCRL3, FCRL5, FCRLA, FGB, FGF10, FGG, FKBP10, FSIP1, FYB2, GABRB2, GAD1, GAMT, GATA3, GBP5, GFRA1, GLYATL2, GRIA2, GSDMC, GZMB, HNF4G, HSD17B2, ICOS, IDO1, IFNG, IGFBPL1, IGK, IKZF3, IL20, IL21R, IL26, IRF4, ITK, KCNA3, KCNJ3, KMO, KRT16, KRT4, KRTDAP, KYNU, LAMP3, LAX1, LBP, LONRF2, LRP2, LYPD6B, LYZ, MAB21L4, MAGEA10, MAGEA12, MAGEA4, MAGEA6, MAL, MALRD1, MARCO, MMP1, MMP12, MMP13, MS4A1, MUC16, MYBL2, MZB1, NANOS1, NAT1, NECAB2, NKAIN1, NLRP8, NOVA1, NPY1R, ORC1, ORM1, PDE6G, PEG10, PGR, PHYHD1, PKHD1L1, PLA2G2D, PLAT, PLCH1, PLEKHG7, PLP1, PPP1R14C, PSAT1, PSMA8, PVALB, PYHIN1, RBM11, RERG, RGS11, RGS22, ROBO2, RTN4RL2, S100A1, S100A7, S100A8, S100A9, SAXO2, SCGB1D2, SCGB2A2, SCUBE2, SERPINA3, SERPINA5, SERPINA6, SERTM1, SEZ6L, SH2D1A, SKA1, SLAMF7, SLAMF8, SLC15A1, SLC7A2, SLC7A5, SLITRK6, SOX11, SRARP, STC2, STK32B, SUSD4, SYBU, SYNPR, SYT1, SYT13, SYTL5, TAC1, TBX22, TCL1A, TCN1, TDO2, TFAP2B, TFF1, TFF3, THSD4, TIFAB, TMEM225B, TMPRSS4, TNFRSF9, TNIP3, TNNT1, TPRG1, TPTE, TRAT1, TRIM58, TSPAN1, UGT1A6, UGT8, VGLL1, VSTM2A, WDR17, XIRP1, ZBED2, ZNF214, ZNF703

Column: Table5.XLSX-Sheet1-gene
Caption: Click here for additional data file
Genes (340): A2M, ABCA8, ACACB, ACKR1, ACTG2, ACTN1, ACTN4, ADAMTS1, ADGRF5, ADGRL4, ADH1C, ADIPOQ, AEBP1, AFF4, AHDC1, AHR, AHSP, AIF1, AKAP12, ALAS2, ALOX5AP, ANGPTL4, ANKH, AOC3, APOLD1, AQP9, ARC, ARHGAP25, ARHGEF10, ASPN, ATP9A, BDKRB2, BGN, BICDL1, BLMH, BRD9, C1R, C1S, CALD1, CAV1, CAVIN1, CBLL1, CCN1, CCN2, CCN5, CD300A, CD5, CD53, CDA, CDC42BPB, CDH5, CFH, CHAT, CHST12, CLC, CLDN5, CLSTN3, CNN1, CNTN2, COL11A1, COL15A1, COL16A1, COL18A1, COL1A2, COL3A1, COL4A1, COL4A2, COL5A1, COL5A2, COL6A2, COL6A3, COL7A1, COL8A2, COMP, CORO1A, COX7A1, CSPG4, CUEDC1, CUL9, CWF19L1, CXCL12, CXCL14, CXCR1, CXCR2, DCLRE1B, DDIT4, DDR2, DEPP1, DGAT1, DKK3, DNM1, DOK3, DPT, DPYSL2, DPYSL3, E2F8, EBLN2, EDN1, EDNRA, EGFL7, EGR1, EIF2S3, EMILIN1, EPB41L4A, EPB42, EPHX1, EPN1, EXOC3, F2R, F3, FAT1, FBLN2, FBN1, FCGBP, FCGR2C, FCGR3B, FFAR2, FGF21, FKBP10, FLNA, FN1, FPR2, FPR3, FRZB, FSTL1, GAB2, GABPA, GALR2, GAS1, GAS6, GEM, GGT5, GNG11, GNLY, GNRH2, GPATCH1, GPR39, GPX3, H2BC12L, HAAO, HBB, HBD, HBQ1, HCAR3, HEG1, HP, HSPG2, IGFBP3, IGFBP7, IKZF3, IL18RAP, IL25, INHBA, INSL4, INSRR, IPCEF1, IRAG2, ITGA3, ITGA7, ITGBL1, ITPKB, JAM3, JUN, KCNV1, KIAA1614, KIF1C, KIR2DL5A, KIRREL1, KLHL21, KRT36, KRT9, LAMB1, LBX1, LDB2, LEP, LHFPL6, LIPE, LOXL1, LRIG1, LRP1, LRP5, LRRC32, LST1, LTBP3, LUM, MACF1, MAP3K6, MAPKBP1, MATN3, MCAM, MEF2C, MICAL3, MMP12, MMP2, MNDA, MON1B, MPDU1, MTMR10, MXD1, MXRA5, MYH6, MYL10, MYL9, MYLK, NBL1, NCF1, NCF2, NES, NFE2, NFIB, NGFR, NID1, NKG7, NR4A1, NTRK1, OR10H1, OSTF1, PALLD, PALMD, PAM, PCDH12, PCOLCE, PDE2A, PDGFRB, PF4, PGGT1B, PIEZO1, PKD2, PLEKHM2, PLN, PLPP1, PLPP3, PLS3, PLVAP, POLR3K, POSTN, PPBP, PPIF, PRSS21, PSAT1, PTDSS2, PTOV1, PTPRB, QSOX1, RAB8B, RAC2, RBM41, RBP4, RBPMS, RFPL2, RGCC, RGR, RGS1, RGS5, RIPOR2, RNF141, RNF144A, ROBO1, ROR1, RPRD2, RUSF1, S100A12, S100A8, S1PR4, SCTR, SEC24D, SELENOT, SELL, SENP7, SERPINE1, SERPINE2, SERPING1, SF3A2, SGK1, SHH, SIK1, SLC25A15, SLC29A2, SLC38A10, SLC44A1, SLC4A1, SLC75A1, SLIT2, SMTN, SMYD5, SNAI1, SNCA, SNED1, SNRNP40, SPARC, SPARCL1, SPINK2, SPN, SPON1, SPTBN2, SRGN, SRPX, SSPN, ST8SIA4, SURF2, SYNPO, TAF12, TAF1C, TAGLN, TAS2R10, TCF4, TEK, TENT5C, TEX12, TGFB1I1, TGFBR1, TGFBR3, THBS2, TIE1, TMEM230, TNC, TNFRSF10C, TNFSF14, TOB2, TOMM22, TPM2, TRAPPC10, TREM1, TRIM46, TRMU, TTR, UPK3B, VCAN, VNN2, VWF, XYLT2, ZBTB20, ZBTB48, ZCCHC24, ZFP36, ZFP36L1, ZFR2, ZNF222, ZNF358, ZNF580
